Paper: PMC8909263
Source: Rummagene, which extracts columns of genes from supplementary tables. Genes are given as human symbols even where the study used another organism, and not in the table's order.

Column: cancers-14-01352.nxml--HGSC
Genes (5): BRCA1, BRCA2, NF1, PIK3CA, TP53

Column: cancers-14-01352.nxml--EC
Genes (5): ATM, CTNNB1, KRAS, PIK3CA, PTEN

Column: cancers-14-01352.nxml--SCC
Genes (5): BIRC3, CD274, FBXW7, NFE2L2, PIK3CA

Column: cancers-14-01352.nxml--Carcinosarcoma
Genes (5): APC, ATM, PIK3CA, PTEN, TP53

Column: cancers-14-01352.nxml--CCC
Genes (5): BRCA1, BRCA2, JAK3, NOTCH1, PIK3CA

Column: cancers-14-01352.nxml--LGSC
Genes (5): APC, BRCA2, CDKN2A, KRAS, NRAS
